Paper: PMC3138013
Gene lists read by software from the paper's tables and supplementary files (Rummagene). Names were converted to human gene symbols, whatever the organism studied; row order is not kept.

Column: ijerph-08-02090.nxml--Gene
Caption: gene expression, results adjusting for age and sex were reported. Slope coefficients shown in **Table 3**  Association of gene expression with water, nail, or urine arsenic levelsaSlopeKCNA5TNF-αPOLBMAFBCL2BAXDNMT1HSP1JUNNTHL1RAD50
Genes (9): MAF, DNMT1, BAX, JUN, NTHL1, RAD50, POLB, KCNA5, BCL2
